Gene lists read by software from the paper's tables and supplementary files (Rummagene). Names were converted to human gene symbols, whatever the organism studied; row order is not kept.

Genes (30): ERBB2, NMT1, SMYD3, CENPA, DTX4, GNRH1, EIF4G1, PLGRKT, TGOLN2, CUBN, RSBN1, TMOD2, SDK1, HPSE, FAT1, IKZF3, EP300, NUP214, ODR4, PLEKHG6, VLDLR, TRPS1, KRT15, LOC107985303, TNS1, DLG3, C11orf86, NR4A2, SLC39A11, SCRT2
Column: 12985_2026_3241_MOESM1_ESM.xlsx-20260211_annotated_breakPoints-exons

Genes (146): RABGAP1L, MAMLD1, UBE2H, PDPK1, TRPS1, SDK1, SLC39A11, TBC1D24, CD27, FRMPD4, NMT1, TNFRSF1A, TMEM163, MYH11, HELLS, CRYL1, FAM168B, PRKCA, EXD1, BABAM2, ZC3H12B, PRKACB, TMEM182, SYNE2, ZNF567, CUBN, NCAPD2, SAFB2, EFTUD2, RNF130, PC, NSDHL, KLF13, DGKB, FMNL1, NUP214, RPS6KA5, SYT12, SMYD3, MORN1, LTBR, TMOD2, XRCC4, IKZF3, AMDHD2, ERBB2, VPS13B, SEMA4D, DCST2, ZNF185, COL4A5, DOCK3, TYW1B, GJC1, PTPRD, HIC1, SPAG16, SLX4IP, CCM2L, SLC27A2, TAOK3, INO80, PPP2R3B, TSPAN5, SEC14L1, DGLUCY, TGFBR2, RAD51B, INSR, GPC5, GNRH1, DCAF1, CELF5, RLN1, GINS3, CDC42BPB, UQCC1, MAP3K14, LRRTM4, TMPRSS11F, ANKRD31, ZPBP2, ATP8A1, PLCD3, AKAP13, CD274, SCRT2, LINGO2, MAPK6, TRPC6, DEPDC5, CD200, EIF4A3, SMG6, FAT1, MTUS2, PSMD2, RAD54L2, SPATA32, TRPC3, NOP2, PLEKHG6, BCL11A, DNAH14, TMPRSS11A, TNS1, CHAMP1, SS18, ELMO1, ATP10B, TCF7L1, ATP6V0C, ZNF487, PDGFRA, DLG3, TRAF3, NPAS2, USP36, RC3H1, PSMA8, KCMF1, PEX10, FOXP2, MIEN1, PDGFC, EP300, RSBN1, HCK, KCNMA1, ZNF850, MROH5, UBE2V2, HEXIM2, DHRSX, TTLL7, PLGRKT, MAGEA3, KRT20, PTP4A3, SCNN1A, QKI, PTPN22, NELL2, PSG6, CSMD3, RER1
Column: 12985_2026_3241_MOESM1_ESM.xlsx-20260211_annotated_breakPoints-introns

Genes (43): FAM168B, TMPRSS11F, SCNN1A, SMYD3, RLN1, PSMD2, NELL2, NR4A2, PLGRKT, GINS3, HELLS, TNS1, C11orf86, DTX4, TNFRSF1A, AMDHD2, PPP2R3B, EIF4A3, GNRH1, NSDHL, DCAF1, DLG3, SYT12, KRT15, MAPK6, COL4A5, EXD1, ATP6V0C, GJC1, SEMA4D, MAGEA3, LOC107985303, CD200, RER1, HIC1, ZNF567, PDPK1, ODR4, MIEN1, CENPA, IKZF3, DGLUCY, MORN1
Column: 12985_2026_3241_MOESM1_ESM.xlsx-20260211_annotated_breakPoints-promoters

Genes (153): EXD1, ZNF185, SMG6, FAT1, PC, PDGFRA, ATP6V0C, NSDHL, TRPC6, SCRT2, AKAP13, CHAMP1, DEPDC5, PSMD2, ZC3H12B, UBE2V2, TRAF3, CRYL1, GNRH1, TBC1D24, VLDLR, EIF4A3, DNAH14, FOXP2, NUP214, GINS3, FRMPD4, TTLL7, TCF7L1, PLEKHG6, MIEN1, TNS1, ZNF567, NR4A2, NMT1, ZPBP2, BABAM2, HELLS, PTP4A3, TRPC3, ZNF487, GPC5, PLCD3, SYNE2, CCM2L, HCK, MYH11, ERBB2, ATP8A1, SYT12, TMOD2, IKZF3, PSMA8, INO80, ANKRD31, NELL2, SLC27A2, NOP2, TMPRSS11A, NCAPD2, SMYD3, SPATA32, KCNMA1, RSBN1, RABGAP1L, TGOLN2, SAFB2, ELMO1, MROH5, RAD54L2, VPS13B, QKI, MAGEA3, PTPRD, DGKB, DOCK3, TMEM182, PRKACB, DHRSX, MORN1, AMDHD2, ZNF850, TNFRSF1A, MAMLD1, RAD51B, PDPK1, SCNN1A, PTPN22, HEXIM2, RLN1, SLC39A11, SEC14L1, TRPS1, DCST2, RER1, COL4A5, RNF130, FAM168B, C11orf86, LOC107985303, DLG3, SDK1, UQCC1, MAPK6, ATP10B, TYW1B, RPS6KA5, PLGRKT, DGLUCY, SPAG16, PRKCA, DCAF1, BCL11A, KRT15, TGFBR2, GJC1, USP36, LINGO2, PSG6, LRRTM4, CUBN, XRCC4, SS18, TSPAN5, MAP3K14, CSMD3, KRT20, KCMF1, CELF5, TMPRSS11F, EP300, SEMA4D, MTUS2, TMEM163, CENPA, TAOK3, SLX4IP, PEX10, HPSE, HIC1, INSR, DTX4, CDC42BPB, CD200, PDGFC, FMNL1, UBE2H, RC3H1, KLF13, ODR4, EFTUD2, CD274, PPP2R3B
Column: 12985_2026_3241_MOESM1_ESM.xlsx-20260211_annotated_breakPoints-annotation

Paper: PMC13579712
